Paper: PMC11254662
Source: Rummagene, which extracts columns of genes from supplementary tables. Genes are given as human symbols even where the study used another organism, and not in the table's order.

Column: Table_1.xlsx-Table_S1-Table_S1_Model_genes_and_coefficients
Genes (5): ACSL6, SLC11A2, SLC38A1, AKR1C3, HMOX1
